Paper: PMC7019476
Source: Rummagene, which extracts columns of genes from supplementary tables. Genes are given as human symbols even where the study used another organism, and not in the table's order.

Column: viruses-12-00046.nxml--Gene
Caption: Applied Biosystems instrument. The experiment was repeated twice. The primer sequences are shown in **Table 1**  Primers for the selected genesForward Primer (5′-3′)ATRIPIP10MHC1CCL2OASLCXCL11CCL8MDA5CXCL9ISG15MxA-1OASIRF7β-actin
Genes (10): ATRIP, CCL2, CCL8, CXCL11, CXCL9, IFIH1, IRF7, ISG15, OASL, SMOC1
